Paper: PMC12381125 (part 1 of 2)
Source: Rummagene, which extracts columns of genes from supplementary tables. Genes are given as human symbols even where the study used another organism, and not in the table's order.

Column: 41467_2025_62702_MOESM3_ESM.xlsx-A_W5_ovary_DEG-W5_3_ovary_vs_all
Genes (150): A4GALT, ABCB1, ABLIM2, ADGRB1, ALDH1A2, AMHR2, AMIGO2, AMOT, ANXA5, ARX, ASIC1, ATOH7, BCL2, BEX4, C1QTNF7, CA10, CA12, CACHD1, CALB1, CAMK2B, CAPRIN2, CARMIL1, CCDC69, CELF2, CHGA, CHRNA7, CNR1, CNTNAP4, COLEC12, CTHRC1, CTXN1, DHX58, DMRT1, ELOVL2, EMID1, EMILIN3, EMX2, ENKD1, ETNK2, FBN2, FGF13, FGFR1, FIRRM, FN1, FOXO6, FREM3, GAS6, GATA4, GATM, GRIK1, GSTA3, HDAC9, HMGA2, HOXD4, HOXD8, HOXD9, HPD, HPDL, IFI44, IFI6, IFIH1, IGSF9, ISG15, ISYNA1, JPH4, KCNC4, KCNH7, KCNIP1, KCNMB4, KIF5B, KISS1, KITLG, KLHDC8A, KLHL4, KNDC1, KRT222, LAPTM4B, LEF1, LGALS3BP, LHX9, LRRTM1, LTBP1, MAPK8IP2, MBNL3, MCM3, MCM5, MCM7, MCTP2, MED25, MFGE8, MID2, MOV10, MSI2, MTUS2, MYBPC2, MYCN, NPHS2, NR0B1, NR2F2, NR5A1, NRK, OLFM3, PABIR2, PACRG, PLAGL1, PLEKHA7, PLS3, PNKD, PRKD1, PSME4, PTK7, RAB12, RAP2C, RAPGEFL1, RBBP7, RIGI, RIMS4, RSPO1, RXFP2, SEMA3E, SERINC5, SERPINB9, SETD1B, SH3GL2, SMARCA2, SMARCA5, SORCS3, STAR, STAT1, STXBP1, SYT10, TCEA3, TCF21, TGFB2, TGIF1, TMEM119, TMSB4X, TNIK, TPM1, TRIM14, UTF1, VIM, WNT2B, WNT5A, WNT6, WT1, ZDHHC14, ZDHHC2, ZFHX4, ZPBP

Column: 41467_2025_62702_MOESM3_ESM.xlsx-A_W5_ovary_DEG-W5_3_ovary_vs_mesonephros
Genes (38): AGRN, AHNAK, AMOT, ASIC1, ATP1A2, BEX3, CHGA, CNTNAP4, COL9A3, CTNNAL1, DMRT1, FGF13, GATA4, GFRA3, GSTA3, HELLS, HMGB2, HOXB6, IFI6, KLHL4, LAPTM4B, LHX9, MBNL3, MCM5, MCM7, MFGE8, MIS18BP1, MYCN, NR0B1, NR5A1, PLAGL1, RRM1, SETD1B, SORCS3, STAR, TBX3, TYMS, UCHL1

Column: 41467_2025_62702_MOESM3_ESM.xlsx-A_W5_ovary_DEG-W5_4_ovary_vs_all
Genes (333): A4GALT, ABCB1, ACTC1, ADAMTS10, ADAMTS12, ADAMTS9, ADAMTSL1, ADGRB1, ADGRL3, AFF2, AGRN, AHNAK, AKAP12, AKAP7, ALDH1A2, AMHR2, AMIGO2, AMOT, ANXA2, ANXA5, AQP11, ASIC1, ATP1A2, BACH2, BBX, BCL11A, BCL2, BEX1, BEX3, BEX4, BMP1, C11orf87, C1QTNF7, C3orf70, CA10, CAB39L, CACHD1, CAPRIN2, CAST, CCDC69, CCN1, CCND1, CD200, CD47, CDH2, CDH6, CELF2, CHD7, CHRNA7, CITED4, CLCN5, COL11A1, COL16A1, COL18A1, COL1A2, COL21A1, COL23A1, COL25A1, COL5A1, COL5A2, COL6A1, COL6A2, COL6A3, COL6A6, COLEC12, COPZ2, CRABP1, CRB1, CREB5, CRISPLD1, CRLF1, CSRP2, CTHRC1, CTIF, CTNNAL1, CTXN1, CUL4B, CYB5A, CYTL1, DAB2, DDX24, DDX4, DENND2A, DHRS3, DKK2, DLC1, DMD, DMRT1, DUSP16, EBF3, EFNB2, EGFLAM, ELOVL2, EMX2, ENC1, EPB41, EPB41L3, EPHA3, FAM178B, FAT4, FBN2, FGF13, FGFR2, FIBIN, FN1, FOXO4, FOXO6, FOXP2, FREM3, FRMD4A, GADD45G, GALNT10, GAS1, GAS2, GATA4, GATM, GIP, GLT8D2, GNAO1, GNG8, GNRHR, GREB1, GSTA3, HERC5, HES1, HES6, HIC1, HMGA2, HOXA10, HOXA3, HOXA4, HOXA5, HOXA6, HOXA9, HOXB4, HOXB5, HOXB6, HOXC4, HOXC5, HOXC6, HOXD9, HPD, HPDL, HSPB1, ID3, IFI27L2, IFI6, IGDCC4, IGFBP5, IGSF9, IMMP2L, ING2, ISLR, ISYNA1, ITGA5, ITPR3, JAKMIP2, JPH4, KCNH8, KCNQ2, KIF5B, KISS1, KITLG, KLF6, KLHDC8A, KLHL24, KLHL4, LAMA4, LAPTM4A, LAPTM4B, LEF1, LHX9, LIMCH1, LMO4, LOXL2, LRBA, LRFN5, LRIG3, LRRTM4, LTBP1, LTV1, LUM, MAML3, MAP3K21, MAPK13, MARCKS, MBNL3, MCF2L, MCTP2, ME1, MED25, MEIS3, METRNL, MFGE8, MICAL2, MID2, MLLT3, MME, MORC4, MOV10, MSI2, MTUS2, MYBPC2, MYCN, MYH3, MYLK3, MYOG, N4BP2L1, NAV2, NBL1, NCAM1, NEK6, NES, NID2, NOTCH3, NR0B1, NR2F2, NR3C1, NR5A1, NRK, OAF, OGN, OLFM3, PACRG, PAK1, PALM2AKAP2, PAPLN, PCDH7, PCMTD1, PCP4, PDGFRA, PHACTR2, PHLDA1, PIM2, PITX2, PKD2, PKDCC, PKIG, PLAGL1, PLPP3, PLS3, PNMA3, PPP1R14C, PPP4R4, PREX2, PRICKLE1, PRKAR2B, PRKD1, PRKG1, PROM1, PRSS35, PSMD9, PTPN1, PTPRD, RALGPS2, RARB, RBBP7, RDH10, RFLNA, RGS5, RHOB, RIMS4, RSPO1, RUNX1, RXFP2, SALL1, SCUBE3, SCX, SERINC3, SERINC5, SERPINB9, SERPINE2, SERTAD4, SETBP1, SETD1B, SETDB2, SFRP1, SFRP2, SH3GL2, SH3PXD2A, SLC22A17, SLIT2, SMARCA5, SORCS3, SPARC, ST3GAL5, ST8SIA1, STAR, STXBP1, SULF2, SVEP1, SVIL, SYNE1, SYT10, TAB3, TAF7, TAGLN, TCEA3, TCEAL5, TCEAL9, TCF21, TFCP2L1, TGFB2, TGIF1, TMEFF2, TMEM119, TMEM123, TMEM163, TNIK, TNNC2, TNS2, TPBG, TPM1, TPM2, TSC22D3, TSPAN6, TUBB2B, UBA1, UTF1, VCAN, VGLL3, VIM, WNT6, WT1, ZDHHC2, ZFHX3, ZFHX4, ZFP36L1, ZNF33B, ZNF436, ZNF703, ZNRF3, ZPBP

Column: 41467_2025_62702_MOESM3_ESM.xlsx-A_W5_ovary_DEG-W5_4_ovary_vs_mesonephros
Genes (317): ABCB1, ADAMTS1, ADAMTS12, ADAMTS15, ADAMTS16, ADGRB2, AGRN, AGTR2, AHNAK, AKAP12, ALCAM, ALX1, AMHR2, AMIGO2, AMOT, ANGPT1, ANO3, ANXA2, ANXA5, AQP11, ARHGAP23, ARHGEF10L, ASAH1, ASIC1, ATP1A2, BACH2, BAMBI, BBX, BCAM, BCL2, BEX1, BEX3, BEX4, BICC1, BMP7, C1QTNF7, C3orf70, CA10, CACHD1, CAPRIN2, CAVIN2, CCDC69, CCDC80, CCN2, CCND1, CD200, CD248, CD34, CDH2, CDH5, CDH6, CENPV, CHD7, CHRNA7, CLCN5, CLDN11, CNTN4, COL11A1, COL16A1, COL18A1, COL1A2, COL23A1, COL25A1, COL4A1, COL4A2, COL6A3, COL6A6, COL7A1, COL9A3, COLEC12, CPED1, CRABP1, CRB1, CRELD1, CRISPLD1, CRISPLD2, CTNNAL1, CUL4B, CYTL1, DAB2, DCLK2, DDHD1, DDX24, DDX4, DHRS3, DLC1, DMD, DMRT1, DUSP16, ECSCR, EDNRA, EFNB1, EFNB2, EGFL7, EGFR, ELAVL4, ELOVL2, ENPEP, ENTPD1, EPB41, ERBB2, ETS1, EVA1B, FAM178B, FBLN5, FGF13, FGFR2, FILIP1, FLRT2, FN1, FOXC2, FOXO4, FOXO6, FREM1, FREM3, GADD45G, GATA2, GATA4, GATA6, GATM, GIP, GNG8, GNRHR, GSTA3, H2AZ1, HDAC9, HES1, HIC1, HNF1B, HOXA3, HOXA4, HOXA5, HOXA6, HOXA9, HOXB4, HOXB5, HOXB6, HOXB8, HOXC4, HOXC6, HOXD9, HPD, HPDL, HPGD, ID3, IFFO2, IFI27L2, IFI6, IGFBP3, IGFBP4, IGFBP5, IGFBP7, ING2, INKA1, IQSEC1, ITGA1, JAKMIP2, JAM2, KCND3, KCP, KIAA1217, KIF12, KIF5B, KITLG, KLHDC8A, KLHL23, KLHL4, KRT222, L1TD1, LAPTM4B, LDB2, LEF1, LHX9, LIMCH1, LOXL1, LOXL2, LRBA, LRFN5, LTBP4, LTV1, LUM, MAML3, MAP4K4, MAPK8, MBNL3, MCM2, MCM7, MCTP2, ME1, MED25, METRNL, MFGE8, MICAL2, MID2, MLLT3, MME, MORC4, MOV10, MTUS2, MYCN, MYLK3, MYOG, NAV2, NEDD4L, NES, NFAT5, NHERF2, NID1, NID2, NOTCH3, NPHS1, NPHS2, NPR1, NR0B1, NR5A1, NRP1, NT5DC3, NTN4, OGN, OLFM3, PACRG, PALM2AKAP2, PCMTD1, PDGFA, PDGFRA, PDGFRB, PDK1, PHLDA1, PIK3R1, PIM2, PKDCC, PKIG, PLEKHA5, PLS3, PLXND1, PNMA3, PPP4R4, PRDX1, PRKAR2B, PRKD1, PRKG1, PRMT2IP, PRSS35, PSMD9, PTH1R, PTPN1, PTPRO, RALGPS2, RAMP2, RARB, RBBP7, RDH10, REN, RGS5, RHOB, RIMS4, RSPO1, RUNX1, S1PR3, SBK1, SCD, SEMA3B, SEMA6A, SERINC5, SERPINB9, SERPINE2, SETBP1, SETD1B, SH3PXD2A, SHANK3, SLC16A1, SLC22A17, SLC2A13, SMAD6, SMARCA5, SMC4, SPARC, SPNS2, ST8SIA1, STAR, STARD8, STMN1, SULT1E1, SYT10, TAB3, TAF7, TAGLN, TBX3, TCEA3, TCEAL5, TCEAL9, TCIM, TGFBI, TGFBR3, TIMP3, TMEFF2, TMEM123, TMEM163, TNFRSF1A, TNIK, TNNC2, TNS2, TPM1, TPM2, TRIM24, TSPAN6, TTLL3, TXNIP, UTF1, VCAN, VGLL3, WNT6, WWTR1, ZEB2, ZNF33B, ZNF703, ZPBP

Column: 41467_2025_62702_MOESM3_ESM.xlsx-A_W5_ovary_DEG-W5_4_ovary_vs_adrenal
Genes (236): AAMDC, ABAT, ACOT7, ADAMTS12, ADAMTS16, ADGRL3, AFF2, AKAP7, ALDH1A2, AMHR2, AMIGO2, AMOT, ANK3, ANKDD1B, ANO8, ARL15, ARPC1B, ASB4, ASIC1, BACH2, BAHD1, BASP1, BCL11B, BNC2, BNIP3L, C1QTNF1, C1QTNF7, C1orf21, CA12, CACHD1, CACNA1D, CACNB2, CACNB3, CADPS, CADPS2, CALM3, CAPRIN2, CARMIL1, CBLB, CCND1, CCND2, CCND3, CCNE1, CD200, CDH20, CDIP1, CDK6, CDKN1C, CENPV, CHD7, CHGA, CHGB, CKB, CLCN5, COL13A1, COL16A1, COL6A6, COL9A3, CPED1, CTBP2, CTNNA2, CTSC, CTXN1, CUL4B, CYB5B, CYTL1, DAB2, DCN, DDX4, DENND4C, DGKI, DLC1, DLK1, DMRT1, DPP10, DSP, DTNA, DUSP10, EDNRB, EEF1A2, EFNA1, EFNB1, EGFLAM, EGFR, EMX2, EPB41L1, ERC2, FAM171A1, FDXR, FGF12, FGF13, FIGN, FOSL2, FZD5, GATA4, GATM, GRK4, GUCY1A2, HERC5, HOXA5, HOXB4, HOXD9, HPD, HPGD, HSDL2, ID2, IGSF9, ISM1, ITGA8, ITGA9, JPH4, KANK1, KCNK3, KCTD12, KIF1B, KITLG, LAPTM4B, LHX9, LMO4, LRFN5, LRIG1, LRP4, LTBP1, LTBP4, MACROH2A2, MAP3K15, MAP3K5, MCF2, MCTP2, MED12L, MERTK, MICAL2, MICU3, MID2, MINAR1, MLEC, MME, MOV10, MPPED2, MTUS2, MYRF, NDFIP1, NDRG4, NEK10, NETO2, NIN, NOSTRIN, NPR3, NR2F1, NRK, NRP1, NRXN2, NT5DC2, NTRK2, OLFML3, OPTN, OSR2, PACRG, PAG1, PAPSS2, PAWR, PCDH18, PCP4, PDK1, PDK4, PDZRN3, PEAK1, PEG3, PITPNM2, PKDCC, PKIG, PLIN3, PLSCR3, PLXND1, PPP4R4, PRKACA, PRSS35, PTN, PTPN14, PTPRK, PWWP3B, RAB31, RALGPS2, RBP1, RBPMS, RORA, RSPO1, SALL1, SATB1, SCN1A, SDC3, SEMA6B, SEPTIN11, SERINC5, SERPINB9, SERPINE2, SETD1B, SGK3, SGSH, SIMC1, SLC2A13, SLC4A7, SLF2, SNX9, SOAT1, SOX4, SOX5, SRGAP3, ST8SIA1, SULF1, SYNE2, SYT10, SYTL2, TARS3, TBX3, TECRL, TGFBR3, TGIF1, TIMP1, TINAGL1, TMC6, TMEM200A, TPM2, TRPS1, TSPAN18, UBE4B, UNC5C, VCAN, WASF1, WNT2B, WNT6, WT1, ZEB2, ZFP36L1, ZNF33B, ZNF423

Column: 41467_2025_62702_MOESM3_ESM.xlsx-B_W6_ovary_DEG-W6_2_ovary_vs_all_tissues
Genes (482): A4GALT, ABCA1, ABCC9, ABI3BP, ABLIM3, ACTA1, ACTA2, ACTC1, ACTN2, ADAMTS9, ADAMTSL1, ADCK5, ADGRB1, AFP, AHNAK, AHSG, AKAP12, AKAP6, AMHR2, AMIGO2, AMOT, ANGPTL1, ANK1, ANXA2, ANXA6, APOA1, APOA2, AQP11, ARNT2, ARPP21, ARX, ASIC1, ASPN, ATP1A2, BACH2, BAMBI, BBX, BCL2, BEX3, BEX4, BICC1, BMP5, BMPER, BOC, BRINP1, C1orf21, CA3, CACHD1, CACNA2D1, CACNB3, CAMK2B, CAMK2D, CAP2, CAPN6, CAPRIN2, CARMIL1, CAST, CCDC69, CCDC80, CCDC85C, CCN1, CCN2, CCND1, CD200, CD44, CD47, CDH11, CDH13, CDH2, CDO1, CELF2, CHD7, CHRNA7, CLCN5, CLMP, CNMD, COL11A1, COL12A1, COL16A1, COL1A1, COL1A2, COL21A1, COL25A1, COL27A1, COL3A1, COL5A1, COL5A2, COL6A1, COL6A2, COL6A3, COL8A2, COL9A1, COLEC12, COPZ2, CPVL, CPXM1, CRABP1, CRB1, CREB5, CRISPLD1, CRYAB, CSPG4, CTHRC1, CTNNAL1, CTXN1, CUL4B, DACH1, DCX, DDAH1, DDX24, DDX4, DHRS3, DHX58, DIPK2A, DKK2, DLC1, DLK1, DMD, DMRT1, DNAJA4, DNM1, DPF3, DSC3, DUOX2, EBF1, EBF3, ECRG4, EDNRB, EEF1A2, EFNA5, EGFLAM, EHBP1L1, ELOVL5, EMX2, ENC1, ENO3, ENPP1, ENPP2, EPB41L3, EPHA3, EPHA7, ETNK2, EXOC3L1, EYA1, FAM178B, FAP, FAT4, FBLN5, FBN2, FDXR, FGF13, FGF2, FGF7, FGFR4, FIBIN, FMNL1, FN1, FOXL2, FOXO4, FOXP2, FREM2, FREM3, FRMD5, FSTL1, FSTL4, FUOM, FZD8, GADD45G, GALNT3, GAS1, GAS2, GAS6, GATA4, GATA6, GATM, GNAO1, GNRHR, GPC3, GPC4, GPC6, GPR137, GPRC5B, GRB14, GREB1, GSTA3, HERC5, HES1, HES6, HIC1, HOXA10, HOXA5, HOXA9, HOXB4, HOXB5, HOXB6, HOXC10, HOXC4, HOXC6, HOXC8, HOXC9, HOXD4, HOXD8, HOXD9, HSPB2, ID3, IFI44, IFI6, IGFBP3, IGFBP5, IGSF8, IGSF9, IKBKG, ING2, INHBA, IRF9, ISL1, ISLR, ISYNA1, ITGA4, ITGA5, ITGA8, ITM2A, JDP2, JPH4, KCNC4, KCNIP1, KCNMA1, KCNQ2, KERA, KIF5B, KIF5C, KIRREL1, KISS1, KITLG, KLF5, KLF6, KLHDC8A, KLHL23, KLHL4, KLHL41, LAMA1, LAMA4, LAPTM4B, LEF1, LGALS3BP, LHX9, LIMCH1, LMNA, LOX, LOXL2, LRFN5, LRIG3, LTBP1, LUM, MAB21L1, MAB21L2, MAML3, MAP3K1, MAPK4, MATN1, MBNL3, MCTP2, ME1, MED25, MEF2C, MEOX2, MFGE8, MGP, MICAL2, MID2, MLLT3, MME, MMP16, MORC4, MOV10, MPZ, MSI2, MTUS2, MYBPC1, MYCN, MYH3, MYH7, MYH8, MYL1, MYL4, MYL7, MYLK3, MYO5B, MYOD1, MYOG, MYOM1, MYRF, NAALAD2, NEB, NEK6, NES, NEXN, NFATC2, NFIX, NGFR, NHSL3, NID2, NOG, NOSTRIN, NPNT, NPR3, NR0B1, NR2F2, NR5A1, NR6A1, NWD2, OAF, OGDHL, OGN, OSR2, PACC1, PACRG, PACSIN3, PAK1, PALM2AKAP2, PAPLN, PAPSS1, PCDH7, PCED1B, PCMTD1, PDGFRA, PDXK, PGM5, PHACTR2, PHF24, PHLDA1, PIEZO2, PIM2, PITX1, PITX2, PKIA, PKIG, PLAGL1, PLCE1, PLEKHA7, PLS3, PMP22, PNKD, PNMA3, POSTN, PPP1R13B, PPP2R5A, PPT2, PREX2, PRKAR2B, PRKD1, PRKG1, PROM1, PRRT1, PRRX1, PRSS12, PRSS35, PRTG, PRUNE2, PSMD9, PSME4, PTN, PTPRN2, RAB3IL1, RALGPS2, RAPGEFL1, RARB, RASGEF1B, RBM24, RDH10, RESF1, RFLNA, RGMA, RGMB, RGS2, RGS5, RHOJ, RIGI, RIMS4, RNF43, RSPO1, RUNX1, RUNX2, S100PBP, SALL1, SAMD4A, SBK1, SEPTIN11, SEPTIN5, SERINC3, SERINC5, SERPINB9, SERPINE2, SERTAD4, SETD1B, SFRP2, SH3PXD2A, SH3RF1, SIMC1, SIPA1L2, SIX1, SLC8A1, SLF2, SLIT2, SLITRK2, SLITRK6, SMARCD1, SMPX, SORCS1, SOX4, SOX8, SOX9, SPARCL1, SPATS2L, SPP1, SPTB, SRPK3, ST8SIA1, STAC3, STAR, STAT1, STMN2, SULF2, SULT1E1, SYNE2, SYNPO2L, SYT10, SYTL4, TAF7, TAGLN, TBX15, TCEA3, TCEAL9, TFCP2L1, THBS2, THBS4, THY1, TMEFF2, TMEM229B, TMOD1, TMTC2, TNC, TNFRSF25, TNIK, TNMD, TNNC1, TNNC2, TNNI2, TNNT1, TNNT3, TNS2, TP53INP1, TP53INP2, TPM1, TPM2, TPPP3, TRANK1, TRIM14, TRIM24, TRIM55, TSC22D3, TSGA10, TTN, TUBB2B, TUBB6, TWIST2, TYRO3, UTF1, VGLL2, VGLL3, VIM, WASF1, WNT2B, WNT6, WT1, ZEB2, ZFHX4, ZFP36L1, ZMYM3, ZNF703, ZNRF3, ZSWIM5

Column: 41467_2025_62702_MOESM3_ESM.xlsx-B_W6_ovary_DEG-W6_2_ovary_vs_mesonephros
Genes (231): ADAMTS1, ADAMTS9, ADAMTSL1, ADCY8, AGTR2, AHNAK, ALCAM, ALDH1A3, ALX1, AMHR2, AMOT, ANO1, ANXA2, AQP11, ARHGEF10L, ASIC1, ASPN, BAMBI, BCL2, BEX3, BEX4, BMP7, CA3, CAMK2N1, CCDC69, CCN1, CCND1, CDC42EP1, CDH2, CHD7, CHGA, CLCN5, CLDN11, COL12A1, COL13A1, COL14A1, COL1A1, COL1A2, COL21A1, COL3A1, COL5A1, COL5A2, COL6A1, COL6A2, COL6A3, COPZ2, CPE, CRABP1, CRISPLD2, CTHRC1, CTNNAL1, CUL4B, DCN, DDX24, DHRS3, DLC1, DNM1, DPP6, EDNRA, EFNA5, EFNB2, EGFR, EMILIN1, EMILIN2, ENO3, ENPP1, ENPP2, EPB41L2, EPHA3, ESRRG, EVA1B, FAP, FAT4, FBN2, FDXR, FGF13, FGF7, FLRT2, FOXO4, FOXQ1, FSTL1, GATA2, GATM, GLI2, GNG8, GPC3, GPC6, GPR153, GREB1, GSTA3, HIC1, HNF1B, HOXA3, HOXA4, HOXA5, HOXB4, HOXB5, HOXB6, HOXC5, HOXD9, HPSE2, HSPB3, IER5L, IFI44, IFI6, IGFBP3, IGFBP4, IGFBP5, INHBA, ISLR, ITM2A, KCNH3, KCNQ2, KIAA1217, KIF12, KLHDC8A, KLHL41, LAMA4, LAPTM4B, LEF1, LHFPL2, LHX1, LHX9, LOX, LRFN5, LTBP1, LUM, MAML3, MBNL3, MCTP2, ME1, MED25, MEIS1, MFGE8, MICAL2, MLLT3, MME, MOV10, MSI2, MTUS2, MYH3, MYH7, MYH8, MYL3, MYL4, NALCN, NES, NHSL3, NID2, NOG, NOSTRIN, NR0B1, NR2F1, NR5A1, NUPR1, OGN, OSR2, PACSIN3, PADI2, PAPSS1, PDGFRA, PDLIM7, PGM5, PHLDA1, PKIG, PLAT, PLS3, PMEPA1, POSTN, PPP2R5A, PPT2, PRKAR2B, PRKD1, PRKG1, PRRX1, PRSS35, PSMD9, PTH1R, RALGPS2, RAP1GAP2, RARB, RCN1, RDH10, RGS5, RHOJ, RIMS4, RUNX2, SAMD11, SBK1, SEPTIN11, SERINC2, SERINC3, SERPINB9, SERPINE2, SETD1B, SFRP1, SFRP2, SLC8A1, SLIT2, SMAD7, SMYD1, SORCS1, SOX5, SPARC, SPARCL1, SPNS2, SRPK3, STAR, SULT1E1, SYNE1, TBX3, TCEA3, TCEAL9, TENM1, TGFBI, TMSB4X, TMTC2, TNNC2, TNS2, TPM1, TPM2, TRANK1, TSHZ3, VCAN, VIM, WLS, WNT6, WT1, ZBED1, ZMYM3, ZNF703

Column: 41467_2025_62702_MOESM3_ESM.xlsx-B_W6_ovary_DEG-W6_3_ovary_vs_all
Genes (658): A1CF, A2M, ABCB10, ABCC2, ABCC9, ABI3BP, ABLIM3, ACSL4, ACSS2, ACTA2, ACTC1, ADAMTS9, ADAR, ADCK5, ADGRB1, ADGRG6, AFP, AGMAT, AGT, AGXT2, AHDC1, AHNAK, AHSG, AHSP, AIF1L, AK4, AKAP12, AKAP6, AKR1D1, ALAD, ALAS2, ALB, ALDH1A1, ALDH1L1, ALDH4A1, ALDOB, AMBP, AMDHD1, AMHR2, AMIGO2, AMN, AMOT, ANGPTL1, ANGPTL3, ANGPTL8, ANK1, ANO8, ANXA5, ANXA6, APOA1, APOA2, APOB, APOC2, APOE, APOH, APOM, AQP1, AQP11, ARG1, ARHGAP20, ARID2, ARNT2, ARRDC3, ARX, ASGR1, ASGR2, ASIC1, ASPN, ATF7IP2, ATN1, ATP1A2, BACH2, BAMBI, BBX, BCL2, BEND4, BEX3, BEX4, BICDL1, BLVRB, BMPER, BNC2, BPGM, BRINP1, BRPF3, C2, C3, C5, C8A, CA10, CA2, CAB39L, CACHD1, CACNB3, CALB1, CAMK2B, CAMK2N1, CAPRIN2, CARMIL1, CAST, CAT, CCDC69, CCN2, CCND1, CD200, CD36, CD44, CD47, CD52, CDC42EP1, CDH13, CDH2, CDO1, CEBPD, CELF2, CFB, CHPT1, CHRNA7, CLCN5, COBL, COL1A2, COL21A1, COL2A1, COL3A1, COL5A1, COL5A2, COL6A1, COL9A3, COLEC12, COPZ2, CPEB4, CPOX, CPS1, CPXM1, CRABP1, CRB1, CREB5, CRYM, CSF3R, CSRNP2, CTHRC1, CTNNAL1, CTSB, CTSF, CTSH, CTSZ, CTXN1, CUL4B, CYB5A, CYP1B1, DACH1, DDAH1, DDAH2, DDX24, DDX4, DHRS3, DHX58, DIPK2A, DKK2, DLC1, DLG3, DLGAP1, DLGAP4, DLK1, DLL1, DMD, DMRT1, DMTN, DNAJA4, DPF3, DPPA4, DPYSL4, DSE, DUOX2, DUSP6, EBF3, EBP, EDNRB, EEF1A2, EFNB2, EGFLAM, EGLN3, EHBP1L1, EHD3, ELL2, EMX2, ENC1, ENKD1, ENPP1, EPAS1, EPB42, EPHA3, EPHA7, ERMAP, ETNK2, EXOC3L1, F10, F2, F5, FABP1, FADS1, FADS2, FAH, FAM178B, FBN2, FBXL19, FDXR, FECH, FERMT3, FETUB, FGA, FGB, FGF13, FGF2, FGFR1, FGFR4, FGG, FLRT3, FN1, FOXF1, FOXL2, FOXO4, FOXO6, FOXP2, FOXQ1, FREM2, FREM3, FRMD5, FSTL4, FUOM, FURIN, FXYD1, FZD8, GADD45A, GADD45G, GALNT10, GAMT, GAS2, GAS6, GASK1B, GATA1, GATA4, GATA6, GATM, GC, GCK, GCLM, GIP, GJB1, GLIS2, GLRX5, GLYCTK, GNAO1, GNRHR, GPAM, GPC3, GPR137, GPX4, GRAMD1B, GRAP2, GRB14, GREB1, GRIK2, GRIP1, GSTA1, GSTA3, HAL, HAMP, HBM, HEBP1, HEMGN, HERC5, HERPUD1, HES1, HGD, HIC1, HIP1, HJV, HK1, HMBS, HMGCS2, HMOX1, HNF4A, HOXA10, HOXA5, HOXB4, HOXB6, HOXD3, HOXD4, HOXD8, HOXD9, HPCAL1, HPN, HPSE2, HPX, HRG, HSD17B11, HSD17B6, HUNK, ID3, IFI44, IFI6, IFIH1, IGDCC4, IGF1R, IGFBP1, IGFBP3, IGLON5, IGSF1, IGSF8, IGSF9, IKZF1, ING2, IRF9, ISG15, ISYNA1, ITGA1, ITGA4, ITGA5, ITGB3, ITIH1, ITIH2, JARID2, JPH4, JUN, KAZN, KCNC4, KCNMA1, KCNN1, KCNN4, KDM5B, KIF16B, KIF5C, KIRREL1, KISS1, KITLG, KLC2, KLF1, KLF5, KLF6, KLHDC8A, KLHL23, KLHL4, KNG1, L1TD1, L3MBTL1, LAMA1, LAMA4, LAPTM4B, LEF1, LGMN, LHX9, LIMCH1, LIPC, LMO2, LOX, LOXL2, LRFN5, LRRC17, LRRTM1, LTBP1, LUM, LYL1, MAB21L2, MAML3, MAP1LC3A, MAP3K1, MAPK13, MAPK4, MARCKSL1, MASP1, MAT1A, MBNL3, MBP, MCF2L, MCTP2, ME1, MED25, MEF2C, MEOX2, MEP1A, METRNL, MEX3A, MEX3C, MFGE8, MICAL2, MID2, MLLT3, MME, MORC4, MOV10, MPP3, MPST, MSH6, MSI2, MT1H, MT2A, MTTP, MTUS2, MYCN, MYH14, MYH3, MYL4, MYL7, NAALAD2, NADK2, NAV2, NDRG1, NEB, NEDD4L, NFATC2, NFE2, NFIX, NGFR, NHSL3, NID1, NID2, NINL, NOSTRIN, NPR3, NR0B1, NR2F2, NR3C1, NR5A1, NR6A1, NWD2, OAF, OGDHL, OGN, ONECUT1, ONECUT2, OTC, PACC1, PACRG, PACSIN3, PAH, PAK1, PALM2AKAP2, PAPLN, PAPSS1, PAQR9, PC, PCED1B, PCMTD1, PCSK5, PCSK9, PCYT2, PDE1C, PDZK1, PEMT, PERP, PGM5, PHACTR2, PHF24, PHLDA1, PHOSPHO1, PIEZO2, PIK3C2G, PIK3R1, PIM2, PITPNC1, PITX1, PITX2, PKLR, PLAGL1, PLCG1, PLEKHA7, PLEKHG5, PLG, PLSCR3, PNKD, PNMA3, POSTN, PPP1R13B, PPP2R2B, PPP2R5A, PPP2R5B, PPP4R4, PREX2, PRICKLE2, PRKAR2B, PRKD1, PRKG1, PROC, PRODH2, PRRT1, PRSS35, PSMD9, PTGDS, PTK7, PTPRN2, PYGL, RAB32, RAB3IL1, RALGPS2, RAPGEFL1, RARB, RASGEF1B, RBBP7, RBM38, RBP4, RESF1, RGCC, RGS5, RHAG, RHOJ, RIGI, RIMS4, RNASE4, RNASET2, RPGRIP1L, RSPO1, S100A11, S100A16, S100A6, S100PBP, SALL1, SAMD11, SAMD12, SAMD4A, SBK1, SC5D, SELENOP, SEMA3F, SEPTIN11, SERINC5, SERPINA11, SERPINA4, SERPINA6, SERPINB9, SERPINC1, SERPIND1, SERPINE2, SERPINF2, SETD1B, SFRP2, SH3RF1, SIMC1, SIPA1L2, SLC22A23, SLC25A29, SLC25A37, SLC26A5, SLC30A10, SLC38A3, SLC38A5, SLF2, SLITRK2, SLITRK6, SMAD5, SMARCD1, SMPDL3A, SMTN, SNCA, SNTA1, SORCS1, SORCS3, SOX4, SOX9, SPARCL1, SPATS2L, SPP1, SPP2, SPTA1, SPTB, SRCIN1, SRPK3, ST8SIA1, STAB2, STAR, STAT1, STEAP3, STMN2, STXBP1, SULF2, SVIL, SYT10, SYTL4, TAF7, TAGLN, TAL1, TCEA3, TCEAL9, TDO2, TENM1, TENT5C, TF, TFCP2L1, TFR2, TFRC, TGFBR2, TGIF1, TGIF2, TGM2, THY1, TM4SF4, TMCC2, TMEFF2, TMEM201, TMEM229B, TMOD1, TNC, TNIK, TNNT1, TOMM34, TP53BP1, TP53INP1, TP53INP2, TPBG, TPM1, TPPP3, TRAK2, TRANK1, TRIM10, TRIM14, TRIM25, TRPM3, TSC22D3, TSGA10, TSPAN33, TSPOAP1, TTN, TTR, TUBA4A, TUBB1, TUBB2B, TUBB6, TWIST2, UBA6, UBAC1, UCP2, UNC5D, UROC1, USP18, UTF1, VCAM1, VGLL3, VIL1, VIM, VLDLR, VTN, WASF1, WDR86, WNT2B, WNT5A, WNT6, WT1, ZEB2, ZFHX4, ZFP36L1, ZMAT4, ZMYM3, ZNF33B, ZNF436, ZNF462, ZNF521, ZNF703, ZNRF3

Column: 41467_2025_62702_MOESM3_ESM.xlsx-B_W6_ovary_DEG-W6_3_ovary_vs_mesonephros
Genes (456): A2M, ABCA1, ACKR3, ACTC1, ACTG2, ACVRL1, ADAMTS1, ADAMTS15, ADAMTS9, ADCY5, ADGRB1, AGRN, AGTR2, AGXT2, AHNAK, AKAP12, ALCAM, ALDH1A1, ALDH1A2, ALDOB, ALPK3, ALX1, AMHR2, AMIGO2, AMN, AMOT, ANGPT1, ANK1, ANXA5, ANXA6, AQP1, AQP11, ARHGAP20, ARHGAP23, ARHGEF10L, ARNT2, ASAH1, ASIC1, ATF7IP2, ATP1A2, BACH2, BCL2, BEND4, BEX3, BGN, BICC1, BMP2, BMP7, BRINP1, CA10, CACHD1, CALCRL, CAMK2N1, CAPG, CAPN2, CAPRIN2, CCDC69, CCN2, CCND1, CD248, CD34, CDC42EP1, CDH11, CDH2, CDH5, CDH6, CEBPD, CELF3, CHGA, CLCN5, CLDN11, CLDN5, CLIC5, CNTFR, COL11A1, COL13A1, COL18A1, COL1A1, COL1A2, COL21A1, COL23A1, COL25A1, COL3A1, COL4A1, COL5A1, COL5A2, COL6A1, COL6A2, COL6A3, COL7A1, COL9A3, COLEC12, COPZ2, CPED1, CPVL, CRABP1, CRB1, CRISPLD1, CRISPLD2, CRYM, CTHRC1, CTNNAL1, CUBN, CUL4B, CYGB, CYP1B1, DCDC2, DCN, DDHD1, DDN, DDX24, DDX4, DHRS3, DHX58, DLC1, DMD, DMRT1, DNM1, DPF3, DPPA4, DUOX2, DYSF, EDNRA, EFEMP1, EFNA5, EFNB1, EFNB2, EGFR, EHD3, EMILIN1, ENPEP, ENPP1, EPAS1, EPHA7, EPS8L2, ERBB2, ETNK2, EVA1B, EXOC3L1, F5, FAM178B, FAP, FAT4, FBLN5, FBN2, FDXR, FGF13, FHDC1, FILIP1, FLRT2, FLRT3, FMNL3, FNDC5, FOXC2, FOXD1, FOXL2, FOXO4, FOXP2, FREM1, FRMD5, FSTL1, FUOM, FXYD1, GADD45A, GADD45G, GAP43, GAS2, GAS6, GATA2, GATA3, GATA4, GATA6, GATM, GHR, GIP, GJA5, GLI2, GLIS3, GLT8D2, GLYAT, GNB4, GNG8, GNRHR, GPC3, GPC6, GPRC5B, GRAMD1B, GREB1, GSTA3, GUCY1A2, HERC5, HES1, HIC1, HIP1, HIVEP2, HNF1B, HOXA3, HOXA4, HOXA5, HOXA6, HOXA9, HOXB4, HOXB5, HOXB6, HOXB8, HOXB9, HOXC4, HOXC5, HOXC6, HOXC8, HOXD9, HPCAL1, HPGD, HPN, ID3, ID4, IFI44, IFI6, IFIH1, IGF1, IGFBP3, IGFBP4, IGFBP5, IGFBP7, INHBA, INKA1, ISG15, ITGA1, ITGA5, ITGB8, ITM2A, JAG1, JAKMIP2, JAM2, KCNH3, KCNJ15, KCNMA1, KCNQ2, KIAA1217, KIF12, KISS1, KITLG, KLHDC8A, KLHL23, KLHL4, LAPTM4B, LDB2, LEF1, LGALS3BP, LHFPL6, LHX1, LHX9, LIMCH1, LOX, LRFN5, LTBP1, LUM, MAML3, MAPK4, MBNL3, MCTP2, ME1, MECOM, MED25, MEF2C, METRNL, MFGE8, MICAL2, MLLT3, MME, MOB3B, MORC4, MOV10, MSH6, MSRB3, MTUS2, MYH3, MYLK3, MYO1E, NDRG1, NES, NFAT5, NHERF2, NHSL3, NID1, NID2, NOTCH3, NPAS3, NPHS2, NPR1, NPR3, NR0B1, NR2F1, NR5A1, NR6A1, NRP1, NTN1, NTN4, NTRK2, NUPR1, NWD2, OGN, OSR2, PACRG, PACSIN3, PALM2AKAP2, PAPSS1, PARM1, PAX2, PCED1B, PDE1C, PDGFA, PDGFRA, PDGFRB, PEAR1, PGM5, PHF24, PHLDA1, PIK3R1, PIM2, PLEKHA5, PLEKHA6, PLEKHA7, PLXDC2, PMEPA1, PNMA3, POSTN, PPP2R2B, PPP2R5A, PPP4R4, PRICKLE1, PRKAR2B, PRKG1, PRLR, PRODH2, PRRX1, PRSS35, PSMD9, PSME4, PTGIS, PTH1R, PTPRM, PTPRN2, PTPRO, PTPRQ, RALGPS2, RAMP2, RARB, RBBP7, RDH10, REEP1, RELN, RGS5, RHOJ, RIGI, RIMS4, RSPO1, RUNX2, S1PR3, SALL1, SAMD11, SAMD5, SBK1, SBSPON, SELENOP, SEMA3B, SEMA3D, SEPTIN11, SERINC2, SERINC3, SERINC5, SERPINB9, SERPINE2, SETD1B, SFRP2, SGK1, SH2B3, SIMC1, SIPA1L2, SLC12A1, SLC2A13, SLC8A1, SLIT2, SLIT3, SLITRK2, SMAD6, SMAD7, SMTNL2, SNAI2, SORCS1, SOX4, SPARC, SPNS2, SPOCK2, SPP1, SPRY1, SPRY2, SPTB, SRCIN1, ST6GALNAC3, STAR, STAT1, STMN1, SULF2, SULT1E1, SYNPO, SYT10, SYTL2, TAGLN, TBX3, TCEA3, TCEAL9, TCF21, TCIM, TENM1, TGFBI, TGFBR2, TGM2, THRA, THY1, TIMP3, TINAGL1, TMEFF2, TMEM229B, TMSB4X, TMTC2, TNIK, TNNT1, TNS2, TP53INP2, TPBG, TPM1, TRANK1, TRIM14, TRIM25, TRIM37, TSPAN2, TUBB2B, TWIST2, UNC5C, UNC5D, USH1C, USP18, UTF1, VCAN, VEGFA, VIM, WIPF1, WNT4, WNT6, ZCCHC24, ZEB2, ZMAT4, ZMYM3, ZNF33B, ZNF703
